Paper: PMC11311387
Gene lists read by software from the paper's tables and supplementary files (Rummagene). Names were converted to human gene symbols, whatever the organism studied; row order is not kept.

Column: cancers-16-02753.nxml-Table_1-Gene
Genes (17): FUCA1, POFUT4, FUT7, GMDS, GFUS, FUT3, FUCA2, FUT1, FUT5, FUT2, FUT9, FUT8, FUT4, OGA, FUT6, OGT, POFUT3
